Paper: PMC8547449
Source: Rummagene, which extracts columns of genes from supplementary tables. Genes are given as human symbols even where the study used another organism, and not in the table's order.

Column: msystems.00271-21-st003.xlsx-Protein_list-Uniprot_ID
Genes (52): A1BG, ACTA1, ACTB, ACTC1, ACTG1, AHSG, AMBP, ANK1, APOA1, APOA2, APOA4, APOB, APOC2, APOC4, APOE, APOH, APOL1, C1QB, C1R, C1S, C4BPA, C4BPB, CD5L, CFB, CFHR1, CFHR5, EFEMP1, ERVMER34-1, F13A1, F13B, FBLN1, FLNA, FN1, HBB, HRG, ITIH1, ITIH2, ITIH4, KNG1, LPA, MRS2, MYH10, MYH9, ORM1, POMC, PON1, PROS1, PZP, SERPINA3, SPTA1, THRB, TLN1
